Paper: PMC11572284
Gene lists read by software from the paper's tables and supplementary files (Rummagene). Names were converted to human gene symbols, whatever the organism studied; row order is not kept.

Column: KCBT_25_2428469.nxml-Table_1-Gene
Genes (47): MAGEA2, MAGEA2B, PKHD1, CCDC39, ELAVL2, ANXA13, FBXO32, MAGEA12, IFI44L, BSN, IGF2BP2, HOOK1, COPB2, TRIO, DRGX, AMTN, ADAMTSL4, SACK1A, ZSWIM6, IL18R1, ATP2B3, CHPT1, FYTTD1, OPLAH, FAT3, DNMT3L, PHF20L1, DLG1, DRC9, DROSHA, BDH1, ACTN1, HJURP, CHRD, ENAM, ARTN, C8B, CHD5, FGGY, CLCN2, HSD17B4, FAM91A1, ECHS1, FRG2B, ATP5PB, KCNH7, ATP13A5

Column: KCBT_25_2428469.nxml-Table_2-Gene
Genes (47): BAMBI, GRIN3B, NOM1, DGKI, NT5C3A, CD1C, CHML, NDUFA10, ZFPM1, SCARB1, FCRL2, ACBD5, UTRN, SAMTOR, ATP8B1, BTD, EEPD1, PTPDC1, CNBP, MYO1G, TRIB3, ELMO1, ANKMY1, CHD4, FAM241A, TUT7, ARL5B, CMC2, ENTREP3, DPY19L1, CDC40, APBB1IP, CCR4, BMPER, ADAM23, CTBP2, MEX3C, ECHDC3, DHCR7, AOAH, ASB1, CEP70, CCN6, CHD2, CCN2, DRAP1, DCUN1D4
